Paper: PMC10566297 (part 1 of 2)
Source: Rummagene, which extracts columns of genes from supplementary tables. Genes are given as human symbols even where the study used another organism, and not in the table's order.

Column: Table_1.xlsx-ST2-Supplementary_Table_2_Three_previously_published_cellular_senescence_gene_sets
Caption: Click here for additional data file
Genes (77): ALDH1A3 AOPEP CCN2 CCND1 CD44 CDKN1A CDKN1C CDKN2A CDKN2B CDKN2D CITED2 CLTB COL1A2 CREG1 CRYAB CXCL14 CYP1B1 EIF2S2 ESM1 F3 FILIP1L FN1 GSN GUK1 HBS1L HPS5 HSPA2 HTATIP2 IFI16 IFNG IGFBP1 IGFBP2 IGFBP3 IGFBP4 IGFBP5 IGFBP6 IGFBP7 IGSF3 ING1 IRF5 IRF7 ISG15 MAP1LC3B MAP2K3 MDM2 MMP1 NDN NME2 NRG1 OPTN PEA15 RAB13 RAB31 RAB5B RABGGTA RAC1 RBL2 RGL2 RHOB RRAS S100A11 SERPINB2 SERPINE1 SMPD1 SMURF2 SOD1 SPARC STAT1 TES TFAP2A TGFB1I1 THBS1 TNFAIP2 TNFAIP3 TP53 TSPYL5 VIM

Column: Table_1.xlsx-ST2-Unnamed_1
Caption: Click here for additional data file
Genes (152): AAK1 ABI3 ADCK5 AGT AKT1 ALOX15B AR ARPC1B ASF1A AXL BHLHE40 BLK BRAF BRD7 CAV1 CAVIN1 CCN1 CCND1 CDK18 CDKN1A CDKN1B CDKN1C CDKN2A CDKN2AIP CDKN2B CEBPB CHEK1 CKB CPEB1 CXCL1 CXCL8 DDB2 DHCR24 E2F1 EHF ERRFI1 ETS1 ETS2 EWSR1 FASTK FBXO31 GATA4 GKN1 GNG11 GRK6 HDAC1 HEPACAM HK3 HRAS ID4 IFNG IGFBP1 IGFBP3 IGFBP5 IL1A ING1 ING2 IRF3 IRF5 IRF7 ITGB4 ITPK1 ITPKB ITSN2 LIMK1 MAP2K1 MAP2K2 MAP2K6 MAP2K7 MAP3K6 MAP3K7 MAPK12 MAPK14 MAPKAPK5 MAST1 MATK MCRS1 MOB3A MORC3 MVK MXD4 NADK NDRG1 NEK4 NINJ1 NOTCH3 NOX4 NUAK1 OTX2 PAK4 PBRM1 PCGF2 PDCD10 PDIK1L PDPK1 PDZD2 PEBP1 PEX19 PIAS4 PIK3R5 PIM1 PKM PLA2R1 PML PMVK PNPT1 POU5F1 PRKCD PRKCH PROX1 PTTG1 RAF1 RB1 RNASEL RPS6KA6 RUNX1 SERPINE1 SFN SIK1 SIN3B SLC13A3 SMARCB1 SMURF2 SOCS1 SORBS2 SOX2 SOX5 SP1 SPIN1 SPOP SREBF1 SRSF1 STAT5B STK32C STK40 SYK TFAP4 TGFB1I1 TLR3 TNFSF15 TOP1 TP53 TP63 TRIM28 TXNIP TYK2 UBTD1 VENTX WNT16 XAF1 YPEL3 ZFP36

Column: Table_1.xlsx-ST2-Unnamed_2
Caption: Click here for additional data file
Genes (32): ACADVL ADPGK ATOSB B4GALT7 BCL2L2 CCND1 CHMP5 DDA1 DGKA DYNLT3 GBE1 GDNF KLC1 MT-CYB NOL3 P4HA2 PDLIM4 PLK3 PLXNA3 POFUT2 RAI14 SCOC SLC10A3 SLC16A3 SUSD6 TAF13 TMEM87B TOLLIP TSPAN13 UFM1 ZBTB7A ZNHIT1

Column: Table_1.xlsx-ST3-Supplementary_Table_3_Twenty_previously_published_stemness_gene_sets
Caption: Click here for additional data file
Genes (28): CDX2 CRIPTO DKK1 EOMES EPAS1 EPHA1 FGF2 FOXD3 GATA6 GSC HHEX HIF3A KLF4 LIN28A NANOG NR5A1 NR6A1 PBX1 POU5F1 PRDM14 SALL4 SMAD2 SMAD4 SOX2 STAT3 TSC22D1 ZIC3 ZSCAN10

Column: Table_1.xlsx-ST3-Unnamed_1
Caption: Click here for additional data file
Genes (277): AASDH ABTB2 ACD ADD3 ALKBH1 AMIGO2 ANKHD1 ANKRD1 ANO8 ARID1B ARMCX5 ARPC5 ATAD2 ATP6V1D AUH B3GALT4 BAG5 BAMBI BLCAP BMP7 BUB1B BUB3 CA2 CA4 CABLES1 CACNA2D2 CAPZA2 CAVIN3 CBY1 CCN2 CDC123 CDC14B CDC50A CDC7 CDH1 CDK14 CDK17 CDYL CHST5 CNTNAP3 COL12A1 COMMD3 COMMD7 CPT1A CRIPTO DBR1 DDX31 DHDDS DHRS3 DKK1 DNAJC9 DPH6 DPPA4 DPYSL2 DPYSL3 DTNA DUSP12 DUSP6 EIF2S1 ELAVL2 ENPP2 ENTPD1 EOMES EPHA1 EXOSC9 FBXW11 FEZ1 FGF2 FGFR1 FGFR2 FICD FOXO1 FRAT2 FUS FZD10 GADD45G GAP43 GAS1 GATA6 GJA1 GLDC GNG10 GNPTAB GPC3 GPS1 GRHL2 GRID2 GTF3C4 GTPBP1 GTPBP3 H2AJ HAS2 HESX1 HHEX HMG20A HMGB2 HOXB5 ICMT ID2 IER5L IFI16 IL1RAPL1 INF2 IRX2 JADE1 JARID2 JOSD1 JPT1 JUND JUP KANK1 KAT6A KATNBL1 KCNMB4 KCNN2 KDM3A KDR KIAA1143 KIF15 KIFBP KLF5 KLF7 KLHL4 KLHL5 LAMA4 LARGE1 LEFTY2 LHPP LINGO1 LRAT LRFN3 LRRN1 LSG1 MAGED2 MAN2C1 MAP3K3 MCC MED11 MED12 MEIS2 MKRN1 MLLT10 MMP2 MRPL13 MSC MTM1 MYEF2 NAA30 NAALAD2 NANOG NCBP1 NEBL NEFL NEFM NFE2L3 NPLOC4 NR2F2 NUCKS1 NUDT5 OBI1 OBSL1 OGA OLFML3 OR11H2 ORC1 OSR1 PAK1 PARD3 PARG PBDC1 PCLAF PDCL PHF8 PHGDH PIP5K1C PIPOX PLAA PLPP1 PNISR POLR3G POU5F1 PPP2R1B PPP2R3A PRDM14 PRKRIP1 PRPF31 PRPF38A PRPS1 PRR11 PSMA3 PTPN2 RAB5A RAD51C RAD54B RASGRF2 RBM22 RDH10 RESF1 REST RFNG RIC8B RIF1 RNF24 ROR1 RPL32 RPS18 RPS3A SALL1 SET SFRP1 SFRP2 SFXN1 SGMS1 SKA2 SKIL SLC44A1 SMG5 SMIM3 SNRPN SNX5 SORBS1 SOX17 SOX2 SPAG9 SPRED1 SRSF4 SSBP2 STAT3 STMN2 SULF1 SUPT7L TAF12 TAL1 TALDO1 TBL1XR1 TCF12 TCF20 TCF4 TCF7L1 TFPT TGIF2 THBS2 TJP3 TLE3 TMEM170A TNC TNRC6A TOP2A TRA2A TRIM22 TRIM24 TRIP4 TRPS1 TSC22D1 TSTD2 TXN2 UBE2D3 UBR5 UFM1 URM1 USP44 USP7 VPS52 WDFY3 WDR20 WDR36 WDR70 WEE1 YJU2 ZDHHC6 ZEB2 ZFP36L1 ZHX2 ZIC1 ZIC2 ZIC3 ZKSCAN5

Column: Table_1.xlsx-ST3-Unnamed_2
Caption: Click here for additional data file
Genes (284): ABHD6 ACER3 ACTG1 AK1 AK2 AKR1C1 AKR1C2 ANKH ANKRD10 ANP32E APOE APP ARHGAP32 ARHGEF2 ARMC8 ATP5F1E ATP5ME ATP5MG BAG3 BBLN BGN BPNT2 BTF3L4 CA12 CALD1 CALM1 CBX3 CCL5 CCNL1 CDC16 CDC42SE2 CDC5L CEBPD CHN1 CLTB CLU CNEP1R1 CNOT8 CNP CNPPD1 COG6 COL6A1 COX4I1 COX6C COX7A2 CSTB CTSO CTSZ CUL3 DCTD DDR1 DDT DDX24 DDX3X DEGS1 DENND4C DERL1 DESI2 DLL1 DNM1 DNM3 DUSP7 DYNLL1 EBF1 ECHDC1 EDF1 EEF1D EHD4 EIF3K EMP1 EPB41L3 EPS15 EPS8L2 F11R FAP FAT3 FAU FGFR1OP2 FHL1 FN1 FYRD1 GABBR1 GAPDH GDI2 GLUD1 GNG2 GNPTAB GOLGA8B GPRASP1 GUCD1 GUCY1B1 HEY1 HINT1 HINT3 IDI1 IGDCC4 IL4R INHBC ITGB1 JAG1 JAK1 JMJD1C KARS1 KAT8 KIFAP3 KITLG KLF12 KLHL28 KPNB1 KRT14 KRT16 KRT17 KRT6B KRT8 LAMB3 LAMC1 LAMTOR2 LUM MAML2 MANBA MAP1LC3B MGP MMP14 MT1E MT1F MT1G MT1H MT1X MT2A NACA NASP NBPF14 NBPF15 NCBP3 NDP NDUFA11 NDUFA6 NDUFB2 NDUFS5 NEMF NFIB NID1 NKTR NOP53 NREP NSMAF P4HB PALM2AKAP2 PANK3 PCDH18 PCDHB10 PCM1 PDIA3 PERP PET100 PKP1 PNISR PPIA PRDX2 PTMA PUM2 PURB QNG1 RAB2B RABEP1 RALA RASA1 RBIS RC3H2 REXO2 RGS17 RNF146 RO60 RPL10A RPL13 RPL13A RPL15 RPL18A RPL22 RPL23A RPL24 RPL27A RPL28 RPL35A RPL36AL RPL39 RPL41 RPL7A RPL8 RPLP1 RPLP2 RPP14 RPS10 RPS12 RPS13 RPS14 RPS16 RPS18 RPS19 RPS19BP1 RPS20 RPS25 RPS29 RPS3 RPS7 RPSA RUFY3 RUSC1 S100A2 SAT1 SCAF4 SEC22B SEC61G SEC63 SELENOH SERPINA3 SERPINB5 SFPQ SHQ1 SLC24A2 SLC25A37 SLC30A7 SLC41A2 SLC7A6 SMARCA4 SNED1 SNRPE SOCS3 SOD2 SOX4 SPON1 SPTBN1 SQLE SRSF3 SRSF7 STK35 STX2 TALDO1 TBCA TCF7L2 TIA1 TICAM2 TIMM23 TIMM8B TM9SF2 TMA7 TMEM230 TMSB10 TNRC6A TPM4 TRAPPC5 TRIM27 TRIO TRPC1 TRPM7 TSC22D1 TUBA4A TUBB3 TUBB4B TUG1 TXN TXNIP UBA52 UBE2K UBL3 UBL5 UBR5 UQCR11 UQCRB URI1 VCAM1 VCAN VMP1 WASF3 WFS1 XRCC5 XRN2 YAF2 YEATS2 ZBTB1 ZCCHC9 ZDHHC6 ZKSCAN1 ZNF470

Column: Table_1.xlsx-ST3-Unnamed_3
Caption: Click here for additional data file
Genes (131): ACTL6A ACTL6B ARHGAP45 ARID1A ARID1B ATAD3B ATG7 BATF BCOR CCR1 CD34 CDC73 CDCA4 CDCP1 CDK2 CDKN1A CENPF CHD1 CHRDL1 CRTAC1 CTR9 CXCR4 CXXC5 DCSTAMP DGCR8 DLK1 DPF1 DPF3 EIF5A EIF5A2 EIF5AL1 ELAVL1 ELL3 EPCAM ERAS ERF EZH1 EZH2 FES FOXO4 GDF3 GNL3 GPM6A GSK3B HESX1 HMCES HMHB1 HMSD IL11 IL3 JARID2 KDR KIT KITLG KLF4 KMT2E KRT17 LEO1 LGR4 LGR5 LGR6 LIN28A MACF1 MELK METTL14 MGME1 MSI1 MSI2 MST1R MTF2 MYO1G NANOS2 NLK NR0B1 NR2C1 NR2C2 PADI4 PAF1 PCGF2 PDGFRA PHF10 PHF19 PIK3CA PIK3CD PIWIL2 POU5F1 PRDM14 PRMT7 PSCA PSIP1 PSMD11 PTPRQ PUM1 PUM2 RNF43 RTF1 RUNX2 SALL4 SKIC8 SMARCA2 SMARCA4 SMARCB1 SMARCC1 SMARCC2 SMARCD1 SMARCD3 SMARCE1 SNAI2 SOX2 SPRED1 SPRED2 SRRT STK3 STK4 TBX6 TCF7L2 TET1 TMEM18 TMSB4X TP63 TRIM71 TRNP1 USP36 USP44 WWP2 WWTR1 YLPM1 ZFP42 ZHX3 ZNF281 ZNRF3

Column: Table_1.xlsx-ST3-Unnamed_4
Caption: Click here for additional data file
Genes (89): ABCA13 ADGRG6 AGBL3 ANGPT1 ANKRD10 ANKRD28 AREG ATP8B4 B4GALT6 BAALC BEND4 BSPRY C1QTNF4 CD34 CDCA7 CDK6 CHRDL1 CHST13 COL24A1 CPXM1 CRHBP CRISPLD1 DDX17 DEPTOR DLK1 DNMT3B DPPA4 DPY19L2 DSG2 DYNLT5 ETV6 FLT3 GATA2 GNA15 GUCY1A1 HBG1 HLF HOXA9 HTR1F IGLL1 ITGA9 KIT LAPTM4B LMO2 LUC7L2 MAP7 MBOAT1 MCTP2 MEIS1 MEST METTL3 MLLT3 MPL MPO MPPED2 MSI2 MSRB3 MYB MYCN MYO5C NAP1L3 NPR3 P2RY1 PAN3 PDE1A PDZD2 PPM1H PROM1 PTPRD RAPGEF2 RIPOR3 RRAGD SAMD13 SCD5 SCN3A SLC22A16 SLC25A27 SLC2A5 SLITRK4 SOCS2 SPINK2 SSBP2 STARD9 STT3B TARDBP VWDE WDR49 ZNF711 ZNRF1

Column: Table_1.xlsx-ST3-Unnamed_5
Caption: Click here for additional data file
Genes (150): AASS ACTG1 ADORA2B APEH ASH2L ATG4B ATIC ATP12A ATP5F1B ATP5F1C BCAT1 BFSP2 CALB1 CAMP CAP1 CBR3 CBS CCDC80 CCL26 CD9 CDC16 CNBP COQ3 COX11 CR1 CSNK2B CYTH1 DCPH1 DMD DNMT3B DNMT3L DPPA4 EEF2 EIF3C EIF4A1 EIF6 EPPK1 ERVH48-1 FABP5 FASTKD4 FBP1 FKBP4 FLVCR1 FRAT2 GAL GAPDH GDF3 GLDC GZMB HESX1 HLA-B HLA-F HM13 HMGN4 HSD17B4 HUS1 IFITM1 IFITM3 INA JARID2 LDHA LRRC47 LST1 MAN1C1 MAP2K1 MCL1 MEOX2 MGST1 MID1 MRPL15 MRPL18 MRPL37 MRPS23 MRS2 MT1A MT1E MT1F MT1G MT1H MT1X MT2A MTHFD1 NANOG NARS1 NCEH1 NDUFA9 NDUFAB1 NDUFB11 NLRP2 NLRP7 NUDC OR11H2 PAICS PDCL3 PFN1 PGK1 PIM2 PITPNC1 PLIN2 PLS3 PNRC2 POU5F1 PRDM14 PRDX1 PRDX3 PRIM2 PROM1 PRPS2 PSMB3 PSMD10 PSME3 RAD51AP1 RBM3 RPL18A RPL28 RPL6 RRAS2 RTCB SEMA6A SLC25A16 SMS SRSF3 SRSF7 SUCLA2 TEAD2 TEAD4 TERF1 TIGAR TMPO TPI1 TPST2 UBE2C UPP1 UQCRH UTP6 VSNL1 WARS1 WBP11 WDHD1 XPO1 YARS2 ZBTB2 ZNF107 ZNF138 ZNF195 ZNF432 ZNF589 ZNF684 ZNF79 ZNF816

Column: Table_1.xlsx-ST3-Unnamed_6
Caption: Click here for additional data file
Genes (113): ACY1 ADGRA3 AHI1 AIG1 ALDH18A1 ANGPT1 ANKRD10 ATP2C1 B3GALNT1 BAALC BBX BEX1 BIVM CARMIL1 CCDC34 CD200 CEP70 CHCHD3 CLGN CMTM4 CRISPLD1 CUTA CXXC5 DHFR DPY19L3 DRC8 DSCC1 DUT DVL3 EHBP1 EIF4E ELN EPDR1 EPM2AIP1 FZD7 GOLGB1 GOPC GPAM GSTA4 GSTM1 GTF2H2 HELLS HSPD1 IFT81 IPO5 KDM5B LAPTM4B LGALS3BP LRP6 MAGED4 MAP3K20 MBOAT2 MEIS1 MEST MICU3 MMUT MNS1 NAP1L3 NAP1L5 NDN NEK1 NENF NRIP1 NSD2 NUCKS1 OBSL1 PAICS PAPSS1 PBX1 PDE1A PHGDH PHYH PIGF PKD2 PKP4 PLEKHA5 PNN PPIL4 PRDM16 PTPN11 RAB7B RBBP8 RHOBTB3 RLIM ROBO1 RTL6 RXYLT1 SEH1L SELENOP SERPING1 SLC2A10 SMAD5 SPAG9 SV2A TBL1XR1 TIMP3 TMEM9 TP53BP1 TPR TRO TSC22D1 TSLIG3A TSPYL5 UTP20 ZMYM4 ZNF135 ZNF326 ZNF334 ZNF410 ZNF470 ZNF667 ZNF70 ZNF85

Column: Table_1.xlsx-ST3-Unnamed_7
Caption: Click here for additional data file
Genes (716): AAMDC AASDH ABCB7 ABCF2 ABHD11 ABLIM1 ABTB2 ACIN1 ACO2 ACOT8 ACOX1 ACTMAP ACTR1A ADAR ADD3 ADGRL1 AGO2 AJUBA AK3 AKIRIN1 AKIRIN2 AKT1S1 ALCAM ALDH7A1 ALPL AMOTL1 ANKHD1 ANKRD1 ANO8 ANP32A ANP32B AP2A1 AP3B1 AP5M1 APEX1 APH1A APP AQP2 ARF3 ARF4 ARFGEF1 ARHGAP1 ARHGAP11A ARID1B ARID4B ARID5B ARIH1 ARL4D ARMC6 ARRDC3 ATAD2 ATF3 ATF4 ATP5PB AUH AVEN B3GALT4 B4GALT6 BAMBI BCAT1 BCKDHA BCL9 BCLAF1 BDH2 BMP2 BMP7 BTF3L4 BTG1 BUB1B BUB3 C12orf60 C14orf119 C1orf174 C1orf21 C1orf54 C20orf96 CA2 CA4 CABLES1 CACHD1 CACNA1A CACNA2D2 CALM2 CALR CAPRIN1 CAPZA2 CASP9 CAVIN3 CBX3 CBX5 CBY1 CCDC93 CCN1 CCN2 CCND1 CDC14B CDC42BPA CDC45 CDC7 CDH2 CDH3 CDK12 CDK14 CDK16 CDK17 CDK6 CDYL CEP41 CEP89 CEP95 CER1 CETN3 CFAP20 CFL1 CIAO2A CISD1 CLIC4 CLN3 CLP1 CNOT8 COA7 COL12A1 COMMD3 COMMD7 COPB1 COPS7A CPT1A CREB3L4 CRIM1 CRIPTO CSNK1E CTH CXCL5 CYB5R2 DARS2 DCAF11 DCAKD DDA1 DDX17 DDX21 DDX39A DDX5 DGLUCY DHDDS DHRS3 DHX38 DIAPH3 DIDO1 DKK1 DNAAF9 DNAJC16 DNAJC2 DNM2 DPAGT1 DPH6 DPP3 DPPA4 DPYSL2 DPYSL3 DSCC1 DTNA DUSP12 DUSP6 DVL2 E2F3 EAPP ECPAS EEF2 EGLN3 EGR3 EIF3F EIF4G2 ELAVL2 ELP6 EMC9 ENPP2 ENSA EOMES EPHA1 EPM2AIP1 ERBB2 ERRFI1 ETHE1 EXOC5 EXOSC5 EXOSC9 EXPH5 FAM124A FAM168A FAM76B FANCC FANCF FARSA FAXDC2 FBXL14 FBXL19 FBXO11 FBXO16 FBXW11 FEM1A FEZ1 FGF2 FGFR1 FGFR2 FICD FIP1L1 FOXJ2 FOXN3 FOXO1 FOXP1 FRAT2 FTL FUS FXYD5 FZD1 FZD10 FZD2 FZD3 FZD7 G3BP1 GADD45G GBF1 GDAP1 GET3 GGA1 GGPS1 GJA1 GNA13 GNAI1 GNG10 GNPTAB GPC6 GRHL2 GRID2 GRK3 GRK6 GSK3A GSK3B GSPT2 GTPBP3 GUCD1 GXYLT1 H2AC18 H2AC25 H2AJ H2AX H3-3B H4C3 HAS2 HBP1 HDAC2 HDAC9 HECTD2 HELLS HEPH HESX1 HEXIM2 HHEX HIF1AN HIKESHI HLTF HMBOX1 HMG20A HMOX1 HNRNPA1 HNRNPA2B1 HNRNPC HNRNPK HNRNPL HNRNPUL1 HSD17B12 HSP90AB1 HSP90B1 HSPA13 HUWE1 ICMT ID1 IDH3G IER5L IFI16 IGF2BP3 IGFBP2 IK ILF2 ILF3 ING4 INHBA INO80C IRX2 IWS1 JADE1 JARID2 JPT1 JUP KANK1 KAT6A KATNBL1 KCNMB4 KCNN2 KDM3A KDR KIAA0319L KIAA1143 KIF11 KIF15 KIF20B KIF26A KIF2C KIFBP KLF5 KLHL5 KNTC1 KPNA3 LAMA4 LAMTOR2 LARGE1 LARP7 LASP1 LEFTY1 LEFTY2 LHPP LINGO1 LOXL2 LRAT LRFN3 LRP2 LRRN1 LSG1 LSM3 LSM4 LYPD1 MAGED2 MAN2C1 MAP3K11 MAP3K12 MAPRE2 MAST1 MAT2B MCTS1 MDC1 MED12 MED17 MED25 MEX3C MINDY2 MKKS MLH1 MLLT10 MOBP MORF4L1 MORF4L2 MOSPD3 MPND MRPL15 MRPL43 MRPL47 MRPS11 MRPS18B MRPS23 MRPS27 MRPS31 MSC MSL3 MTF2 MTM1 MTSS1 MUS81 MYNN MYO9A NAA30 NAA38 NAALAD2 NANOG NBR1 NCBP1 NCDN NDUFA11 NDUFA2 NDUFB5 NDUFB8 NEBL NEDD4L NEMF NFE2L3 NIP7 NIT1 NKIRAS1 NKTR NME7 NMU NOC3L NOL6 NOTCH1 NSD3 NSUN3 NUCKS1 NUDT4 NUFIP2 NUP160 NUSAP1 OARD1 OAZ2 OBI1 OBSL1 ODF2L OGA OGT OIP5 OLFML3 ORC1 ORC6 OSBPL1A OSGEP OXA1L PAK1 PARG PAXBP1 PCBP1 PCF11 PCNX3 PCSK5 PDCL PDPN PER2 PGAP3 PGM2L1 PHAX PHF23 PHF8 PIF1 PIH1D1 PIK3R3 PIN4 PIP4P1 PIP5K1C PIPOX PITX2 PLEKHA3 PLEKHG3 PLIN2 PLPP1 PLPP5 PNISR PNMA1 POLDIP3 POLE3 POLR3E POLR3G POU2F1 POU5F1 PPM1B PPP1R10 PPP1R11 PPP1R15A PPP1R2 PPP2R1A PPP2R1B PPP2R3A PPP2R3C PPP2R5C PRCC PRDM14 PRDX1 PRKAR1A PRKRIP1 PRNP PRORP PRPF19 PRPF38A PRPSAP1 PRR11 PRSS8 PSEN2 PSMB1 PSMC2 PSMG2 PTN PTPN2 PTPN3 PUM1 PWP1 RAB15 RAB17 RAB25 RAB3GAP2 RAB4B RAB5A RAD23A RAD54B RANBP10 RASA1 RASGRF2 RASL11B RBBP9 RBM22 RBM23 RBM39 RBPMS RCOR3 RDH10 RDH11 RESF1 REST RETREG3 RFX1 RGS10 RIC8B RIF1 RIPK1 RMI1 RNF14 RNF24 RNF31 ROR1 RPL15 RPL30 RPL36A RPL7 RPL9 RPLP1 RPS18 RPS26 RPS29 RPS3A RRN3 RRS1 RSF1 RSRC2 RTN2 SALL1 SAP30 SASH1 SAT1 SAV1 SC5D SCAF1 SCAF4 SCG3 SCNM1 SCNN1A SDCCAG8 SDE2 SDHD SEMA6A SENP2 SERPINA1 SET SF3B5 SFPQ SFRP1 SFRP2 SFXN1 SGK3 SGMS1 SGTA SH3GL3 SINHCAF SKA2 SKIL SLC38A2 SLC39A1 SLC3A2 SLC44A1 SLC7A11 SLC7A5 SMAD3 SMG7 SMIM3 SNAPC1 SNAPC3 SNRPA SNRPD3 SNRPN SNX1 SORT1 SOX2 SP2 SPAG9 SPCS2 SPIRE1 SPRED1 SRSF4 SRSF7 SSBP3 SSR4 ST3GAL2 STAP2 STAT3 STC1 STXBP2 SUFU SUGP2 SULF1 SUSD6 TAF12 TAF15 TAL1 TALDO1 TARBP2 TBC1D10B TBC1D17 TBL1XR1 TBP TCAF1 TCF20 TCF7L1 TCF7L2 TDRP TEAD2 TGIF2 THBS2 THOP1 TIA1 TIAL1 TIMM8B TIMM9 TIMP4 TIPIN TJP3 TLE1 TLE2 TLE3 TMEM108 TMEM109 TMEM123 TMEM160 TMEM170A TMEM245 TMEM63A TMSB10 TNC TNFAIP2 TNRC6A TOP2A TPM3 TRA2A TRIM16 TRIM22 TRIM24 TRIR TRIT1 TRPC4AP TSC22D1 TSLIG3A TSTD2 TTF2 TUBB TUBG1 TXNDC12 TXNRD1 UBALD2 UBC UBE2C UBE2D3 UBE2T UBE2W UBP1 UBQLN4 UBR1 UBR5 UFD1 UFM1 UGT8 UIMC1 UQCR10 URM1 USO1 USP25 USP44 USP49 USP7 VASH2 VASP VAT1 VCAN VCPKMT VIM VPS35 VPS52 VRTN VWA5A WBP11 WDFY2 WDR36 WDR77 WDR81 XAB2 XRRA1 YJU2 ZC4H2 ZCCHC14 ZCCHC3 ZCRB1 ZEB2 ZFP36L1 ZFYVE19 ZIC1 ZIC2 ZIC3 ZIK1 ZNF140 ZNF217 ZNF281 ZNF286A ZNF300 ZNF331 ZNF335 ZNF428 ZNF516 ZNF646 ZNF664 ZNF668 ZNF677 ZNF701 ZNF770 ZSCAN2

Column: Table_1.xlsx-ST3-Unnamed_8
Caption: Click here for additional data file
Genes (18): ADGRA3 AIG1 BEX1 CARMIL1 CCDC34 CD200 CEP70 CLGN CRISPLD1 DHFR EPDR1 IFT81 KDM5B LAPTM4B MAGED4 MBOAT2 MEST NAP1L3

Column: Table_1.xlsx-ST3-Unnamed_9
Caption: Click here for additional data file
Genes (823): AAMDC AAR2 AASS ABCC1 ABCG1 ABHD10 ACACA ACADM ACKR3 ACOT13 ACP6 ACTR8 ADA ADCY3 ADGRA2 ADGRA3 ADGRG1 ADGRG6 ADH5 ADO ADPRM AGPS AHCY AHCYL2 AK2 AKR1A1 AKR1C3 AKR7A2 ALCAM ALDH18A1 ALDH1A1 ALDH7A1 ALG3 ALG9 AMACR ANAPC13 ANGEL1 ANGPT1 ANKMY2 ANKRD28 ANKRD46 ANKRD6 ANKS1A AP4M1 APEX1 APIP APTX AREG ARHGAP22 ARHGAP29 ARHGAP32 ARHGAP33 ARHGAP5 ARHGEF17 ARL2 ARL3 ARMCX1 ASAP2 ASB13 ASB9 ASPH ATP1B1 ATP2C1 ATP5MC2 ATP6V0A2 ATP7B ATP8B4 ATP9A ATXN10 ATXN7L3B AVEN B3GNT2 B4GALT6 BAALC BACE1 BAHCC1 BBS10 BCAT1 BCKDHB BCL11A BCL2L2 BCL9 BCORL1 BEX1 BEX3 BEX4 BICD1 BLMH BMAL2 BSPRY BST2 BTBD3 BTBD8 BZW2 C10orf95 C11orf71 C1QBP C1QTNF3 C1orf216 C1orf54 C2CD2 C2orf68 CACNB2 CALCRL CAND2 CANT1 CAPRIN1 CARMIL1 CASP2 CAVIN1 CBFA2T3 CCDC121 CCDC6 CCNB1IP1 CCND2 CCNG1 CCT2 CCT6B CD164 CD200 CD34 CD99 CDC42BPA CDCP1 CDH2 CDK2AP1 CDK4 CDK6 CENPO CEP170 CEP41 CEP70 CEP83 CERS6 CETN3 CFAP298 CFH CHRDL1 CLCC1 CLDN10 CLGN CLNS1A COA3 COL4A5 COL5A1 COQ7 COX11 COX15 CPA3 CPLANE1 CPT1A CRELD1 CRHBP CRIM1 CRYGD CSTF2T CTDSPL CTNNA2 CTPS2 CXCL10 CXCL3 CYFIP1 CYP51A1 CYTL1 DACH1 DAPK1 DBN1 DCTPP1 DDAH1 DDAH2 DDT DENR DEPTOR DHCR24 DHRS4 DKC1 DLG4 DMAC2 DNAJC12 DNAL4 DNMT3B DNPH1 DOCK1 DOK4 DPF2 DPPA4 DPY19L4 DPYSL3 DRAM1 DSG2 DST DUSP10 DUSP14 DYNC2I1 DYNC2LI1 E2F6 ECI2 EEF1AKMT3 EFHC2 EGLN3 EGR3 EHBP1 EHD2 EHHADH EI24 EID1 EIF2D EIF6 ELK3 ELMO1 EMCN EMID1 EMP1 ENO1 EOGT EPHB4 ERCC1 ERCC8 EREG ERG ERG28 ERGIC3 ERLIN1 ERLIN2 ERMP1 ESD ESR1 ESRRG ETS2 ETV5 ETV6 EXD2 EXOSC4 EXT2 EXTL2 F2R F2RL1 FABP5 FADS1 FAHD2A FAIM FAM117A FAM124B FAM216A FAM234B FANCF FANCL FARP1 FAT4 FBN1 FBXO11 FGGY FHL1 FKBP4 FKBP9 FLNB FLT1 FLT3 FNBP1L FOCAD FPGS FRMD4B FSCN1 FSTL1 FUBP1 FXR1 FXYD6 FZD6 FZD7 G6PC3 GAB2 GABPB1 GALNT2 GALNT7 GANAB GAR1 GATA2 GATM GBE1 GCNT1 GCSH GFRA1 GGCT GGH GLCE GMPR2 GNA15 GNAI1 GNG11 GPATCH2L GPATCH4 GPM6B GPRASP3 GPSM2 GRB10 GRHPR GSPT2 GSTA4 GSTM5 GSTP1 GTF2H5 GTF2I GUCY1A1 GUCY1B1 GYG2 H1-10 H1-3 H2AC11 H2AC18 H2AC19 H2AC8 H2AJ H2AZ2 H2BC12 H2BC5 H3C4 H4C5 HACD1 HACD3 HADH HDGFL3 HHAT HHEX HIBCH HINT1 HLF HMGA1 HMGA2 HMGB3 HMGCR HMGCS1 HNRNPAB HOPX HOXA10 HOXA2 HOXA4 HOXA5 HOXA9 HOXB5 HPF1 HPGD HPRT1 HSD17B12 HSD17B8 HSDL2 HSP90AB1 HSPB1 HTR1F HYI ICA1 IFT46 IFT70A IFT81 IGF1R IGFBP7 IGLL1 IL12RB2 IL18 IL1B IMPA2 IMPACT IMPDH2 ING4 INTS13 IPO5 IPO7 IQGAP2 ISOC1 ISYNA1 ITGA9 ITGAV ITM2C JADE3 JAKMIP2 JCAD JPT2 JRKL JUP KANK1 KATNBL1 KCNJ16 KCTD3 KDM1A KDM5B KIAA0753 KIT KLHL23 KLHL3 KLHL9 LAMC1 LAMP2 LAPTM4B LDAF1 LDB2 LDLR LDLRAD4 LGALS9 LHFPL6 LIMA1 LIMCH1 LMAN2L LOX LRBA LRP12 LRRC1 LRRC41 LSM2 LSM5 LUZP1 LXN LYRM1 LYRM4 LZTFL1 MAB21L2 MACROH2A1 MAGED2 MAGEF1 MAGI2 MANEA MANSC1 MAP4K3 MAP7 MAP7D3 MAT2A MBOAT7 MCFD2 MCTP1 MDH2 ME3 MECOM MED20 MEIS1 MERTK MEST METTL13 MFAP1 MGMT MGST2 MIF MIS18A MLC1 MLF2 MLLT3 MMRN1 MMUT MN1 MPDZ MPG MPL MPPED2 MPV17 MPZL1 MPZL2 MREG MRPL15 MRPL16 MRPL57 MRPS18A MRPS18C MRPS27 MRPS28 MRPS33 MRS2 MSH6 MSRA MSRB2 MTF2 MTHFD2L MTMR2 MYB MYCN MYCT1 MYH10 MYL6B MYO15B MYO18A MYO5C MYOZ3 NAALAD2 NANOG NAP1L3 NASP NBEA NBL1 NDN NDUFAF1 NDUFS4 NEDD4 NEK3 NENF NF1 NFE2L3 NFYB NHP2 NIPSNAP1 NME1 NME2 NME7 NOTCH1 NOTCH3 NPM3 NPR3 NPTX2 NQO1 NR1H3 NREP NRIP1 NT5C2 NUDT11 NUFIP1 NUP62CL NYNRIN OBSL1 OCRL OR5T2 ORAI3 OSBPL1A P2RX1 PAFAH1B3 PAICS PAIP1 PALS1 PAQR3 PAWR PBX1 PCCA PDE1A PDGFC PDGFD PDZD2 PEX11A PEX12 PFAS PFN2 PGAP1 PGAP2 PGRMC1 PHB1 PHB2 PHGDH PHLPP1 PHTF1 PHYH PIGF PIGN PIGP PIK3R3 PINLYP PIP4K2B PKD2 PKP4 PLA2G4A PLAG1 PLAGL1 PLCB1 PLCB4 PLCH1 PLCXD1 PLEKHA5 PLK2 PLOD2 PLS1 PLS3 PLSCR4 PLXND1 PML POGLUT2 POLD2 POLR3D POLR3G PON2 PPAT PPFIBP1 PPIP5K1 PPM1F PPM1H PPP1R26 PPP2R3A PRDX1 PRDX4 PRKCI PRKCSH PRMT5 PROM1 PRRG1 PRSS2 PRSS3 PSMA6 PTPN11 PTPRD PUS7L PXDN RAB13 RAB38 RAB40B RABGAP1 RALA RBM12B RBM7 RBMX RBPMS RCBTB1 RCN1 RDX REC8 REPIN1 RERE RHOBTB1 RHOBTB3 RIPK2 RMND1 RNF144A RNF2 RNF8 ROBO1 ROBO3 RPGRIP1L RPL10L RPL41 RPP40 RPRD1A RRAGD RSL1D1 RSL24D1 RXYLT1 SALL2 SATL1 SC5D SCARB2 SCARF1 SCCPDH SCD SCHIP1 SCMH1 SCML2 SCN3A SCN9A SDCCAG8 SDHAF3 SEC63 SELENOP SEMA6A SEPHS1 SEPTIN11 SERF1B SERPINB6 SERPINE2 SERPING1 SERPINI2 SH3BGR SH3BP4 SIRT5 SLC19A2 SLC25A13 SLC2A10 SLC2A5 SLC35F2 SLC35G2 SLC39A14 SLC39A8 SLC7A8 SMAD1 SMARCA1 SMARCA2 SMARCC1 SMIM8 SMYD3 SNRPD1 SNRPF SOCS2 SOCS5 SOX12 SOX4 SPAG16 SPART SPATS2 SPATS2L SPIDR SPIN1 SPIN2B SPINK2 SPP1 SPRED2 SPRY1 SPRY2 SPTLC2 SQLE SRBD1 SRI SSBP2 ST3GAL6 STAC STAT5A STAU2 STK32B STMN1 STON1 STX3 SUOX SYNGR1 SYPL1 TAOK3 TARBP1 TARS1 TBC1D16 TBC1D8B TCAF1 TCEAL1 TCEAL4 TCEAL9 TCF12 TCF7L2 TEK TESMIN TEX30 TFEC TFPI TGIF2 THG1L THSD7A THYN1 TIE1 TIMM9 TM4SF1 TM7SF3 TMED3 TMEFF1 TMEM135 TMEM220 TMEM254 TMEM38B TMEM45A TMEM97 TMSB15B TNFRSF1A TNFRSF21 TNFSF4 TNRC18 TNS3 TOGARAM1 TOM1L1 TOMM34 TOX TP53BP1 TP53I3 TPD52L1 TPRKB TRAF3IP2 TRAPPC6A TRIM16 TRIM24 TRIM32 TRIM5 TRIM68 TRIP6 TRMT112 TRPV1 TSC22D1 TSPAN2 TSPAN3 TSPYL4 TSPYL5 TTC28 TUBGCP4 TXN TXN2 TXNRD3 UBE2E1 UBE2E3 UCHL1 UCK2 UFC1 UNC119B UNC13B UNG UQCRB USE1 USP22 USP39 VASH2 VAV3 VGLL4 VPS35L VPS8 VRK2 VWA5A WASF1 WDCP WDR5B WWOX XBP1 YWHAE ZBED4 ZBED8 ZDHHC4 ZFAND1 ZFTA ZKSCAN1 ZKSCAN4 ZKSCAN7 ZMIZ1 ZMYM3 ZNF184 ZNF189 ZNF219 ZNF22 ZNF232 ZNF248 ZNF281 ZNF423 ZNF444 ZNF470 ZNF529 ZNF606 ZNF609 ZNF629 ZNF654 ZNF671 ZNF710 ZNF835 ZSCAN26 ZSCAN31 ZSCAN9

Column: Table_1.xlsx-ST3-Unnamed_10
Caption: Click here for additional data file
Genes (84): ACTC1 ARL5B AURKB BRIX1 CACHD1 CALU CCNB1 CCNC CCT8 CRABP1 CRABP2 CRIPTO CYP26A1 DDX21 DSG2 EIF4A1 ELOVL6 EPRS1 FABP5 GAL GDF3 GJA1 GNL3 GSX1 HDAC2 HMGA1 HMGB2 HNRNPAB HSPA4 IDH1 IFITM1 IMPDH2 JADE1 KIF4A KPNA2 KRT18 KRT8 LAPTM4B LDHB LEFTY1 LIN28A LRRN1 MAD2L2 MGST1 MTHFD1 MTHFD2 NANOG NASP NME2 NPM1 PITX2 PODXL POU5F1 PPAT PSIP1 PSMA2 PSMA3 PTTG1 RCC2 RPL24 RPL4 RPL6 RPL7 RPLP0 RPS24 RSL24D1 SACK1D SEMA6A SEPHS1 SERPINH1 SET SFRP2 SLC16A1 SMS SNRPF SRSF7 SSB TK1 TNNT1 TPX2 TUBB ZNF117 ZNF257 ZNF43

Column: Table_1.xlsx-ST3-Unnamed_11
Caption: Click here for additional data file
Genes (966): AASDH ABCB7 ABCF2 ABHD11 ABHD2 ABRACL ACADM ACAT2 ACO2 ACOT8 ACSL4 ACTMAP ACTR1A ACTR1B ADAR ADD3 ADO AHSA1 AJUBA AK3 AKIRIN1 AKIRIN2 ALCAM ALG9 ALKBH1 ALKBH7 AMIGO2 AMOTL1 ANGPT1 ANKMY2 ANKRD1 ANKRD49 ANO8 ANP32A ANP32B ANXA1 AP1G1 AP1S2 AP2A1 AP3B1 APEX2 APH1A APLP2 APOA2 APOB APOM AQP2 ARF3 ARF4 ARHGAP1 ARHGAP11A ARID1B ARID5B ARIH1 ARMC6 ARMCX1 ASAH1 ASB1 ASCC2 ASXL1 ATAD2 ATF4 ATG13 ATG4C ATP11C ATP5IF1 ATP5PB ATP6V1A AURKA AVL9 AXIN2 B2M B3GALT4 B4GALT6 BAG5 BAG6 BAMBI BCAT1 BCKDHA BCL9 BCL9L BCLAF1 BLCAP BMP2 BMP7 BNIP1 BRK1 BSCL2 BUB1B BUB3 BZW2 C12orf60 C1orf21 C1orf54 C20orf96 CA2 CA4 CAAP1 CABLES1 CACHD1 CACNA1A CACNA2D2 CALB1 CALD1 CALM2 CALR CAND1 CAPZA2 CARS2 CASP9 CAV1 CAVIN3 CBX3 CBX5 CCDC12 CCDC174 CCDC93 CCN1 CCN2 CCT6B CCT7 CDC123 CDC14B CDC16 CDC42EP4 CDC45 CDC7 CDH1 CDH2 CDK14 CDK16 CDK17 CDK6 CDS2 CDYL CEBPZ CELF2 CEP20 CEP95 CEPT1 CER1 CETN3 CFAP298 CFAP36 CFAP68 CFL1 CHCHD5 CHD2 CHST4 CIAO2A CIBAR1 CISD1 CITED2 CKS2 CLDN6 CLIC1 CLIC4 CLMP CLN3 CNBP CNMD CNN2 CNN3 CNOT8 CNTNAP3 COG7 COL12A1 COL4A5 COL4A6 COL7A1 COMMD3 COMMD7 COPE COTL1 COX6A1 CPT1A CRIPTO CRYZ CS CSNK1E CSTF1 CSTF3 CTSV CXADR CYB5B CYLD CYP1B1 CYP2R1 CYP2S1 DARS2 DCAF11 DCAF13 DCAKD DCLRE1C DCTN5 DCUN1D5 DCX DDA1 DDIAS DDX17 DDX18 DDX20 DDX23 DDX39A DDX41 DDX49 DDX5 DESI2 DHCR7 DHDDS DHRS3 DHX38 DIDO1 DKK1 DLGAP5 DMXL1 DNAAF9 DNAJB14 DNAJC16 DNAJC2 DNAJC8 DNAJC9 DNM2 DPAGT1 DPH6 DPM1 DPPA4 DPYSL2 DPYSL3 DRAM2 DSCC1 DTNA DTX2 DUSP12 DUSP6 DVL2 DYM E2F3 ECPAS EEF1E1 EEF2 EGLN3 EHBP1 EHD4 EIF2A EIF2AK3 EIF3D EIF3F EIF4B EIF4ENIF1 EIF4G2 EIPR1 ELL2 ELP6 EMC7 EMC9 ENPP2 ENSA ENTPD1 EOMES EPHA1 EPM2AIP1 EPS15L1 ERBB2 ERCC1 ERH ETNK1 EXD2 EXOC4 EXOSC5 EXOSC9 EXPH5 EXTL2 F11R FAM124A FAM131B FAM20C FANCA FANCF FANCL FARSA FAXDC2 FBLN1 FBXL14 FBXO31 FBXW11 FDPS FEM1A FEM1C FERMT1 FEZ1 FGF2 FGFR1 FGFR2 FHIT FKBP1B FOXJ2 FOXN3 FOXO1 FOXO3 FRAT2 FUS FXR1 FXYD5 FZD10 FZD2 FZD7 FZD8 GALK2 GANC GART GAS2L1 GATA6 GATAD1 GBF1 GDE1 GDF3 GGA1 GJA1 GLA GLG1 GLIPR2 GLUD1 GNA13 GNAI1 GNG10 GNG12 GNPTAB GOLGA4 GOLIM4 GORASP2 GPC4 GPC6 GPN1 GPR108 GRHL2 GRIPAP1 GRK3 GRPEL2 GSK3A GSPT2 GSTCD GSTT2 GTF2E1 GTF2H2 GTF3C4 GTPBP1 GTPBP3 GXYLT1 GYPC H2AC18 H2AC25 H2AJ H2AX H2AZ1 H2BC5 H4C3 HAPSTR1 HAS2 HBP1 HCFC1R1 HECTD2 HELLS HESX1 HEXIM2 HEY2 HHEX HIGD2A HLTF HMBOX1 HMG20A HMGN4 HNRNPA1 HNRNPA2B1 HNRNPH2 HNRNPUL1 HOXB5 HSD17B12 HSPA4 HSPA5 HSPBAP1 ICMT ID1 ID2 IDH3A IER5L IFI16 IFT27 IFT52 IGDCC4 IGF2BP3 IGFBP2 IGFBP3 IGFLR1 IL1RAPL1 ILF2 ILF3 INF2 ING1 ING4 INO80C INPP4A INTS12 IQCK IRX2 ISCU ISOC2 ITGB1 IWS1 JADE1 JARID2 JOSD1 JPT1 JUN JUP KANK1 KAT6A KATNB1 KATNBL1 KCNN2 KCTD15 KCTD2 KDELR3 KDM2A KDM3A KDR KHDRBS1 KHSRP KIAA1143 KIAA1217 KIF15 KIF26A KIF9 KLF5 KLF7 KLHL18 KLHL4 KLHL5 KNTC1 KPNA3 KRR1 KRT18 LAMA4 LARGE1 LARP7 LARS1 LCMT2 LEFTY1 LEFTY2 LEPROTL1 LHPP LIN37 LINGO1 LMCD1 LRAT LRFN3 LRIG3 LRP2 LRP3 LRRC49 LRRN1 LSM3 LSM5 LYPD1 MAN2C1 MAP1LC3B MAP3K11 MAP3K12 MAPDA MAPK14 MAPK8 MARVELD2 MAT2B MBOAT2 MCC MCTS1 MDH1 MED12 MED23 MED25 MEF2A METTL8 MICA MICB MINDY2 MKKS MKRN1 MLH1 MLLT10 MMP2 MMP9 MOB3B MOBP MORF4L1 MORF4L2 MOV10 MPDZ MPV17L2 MRAP2 MRE11 MRPL27 MRPL37 MSC MSH2 MSL3 MTFR2 MTM1 MTMR1 MUS81 MYEF2 MYO3A MZT2A NAA30 NAA38 NAALAD2 NADSYN1 NANOG NAP1L2 NBR1 NCAPD2 NCOR1 NDUFA13 NDUFAF7 NDUFB3 NDUFS2 NEBL NEDD4L NEMF NFAT5 NFE2L3 NFS1 NIF3L1 NIP7 NKTR NME7 NMT1 NMU NOC3L NODAL NOL6 NOLC1 NOP16 NPAS2 NSD3 NSMCE3 NSUN3 NT5C2 NUCKS1 NUDT5 NUP54 NUSAP1 NVL OAZ2 OBI1 OBSL1 ODF2L OGA OIP5 OLFML3 OR11H2 ORC1 ORC6 OSBPL1A OSGEP OSR1 OTUB1 OTUD7B OXA1L P4HA1 PALB2 PAPSS2 PARG PARP8 PBDC1 PBX1 PCBP1 PCLAF PCNA PCNX3 PDCL PDHB PDPN PEA15 PERP PEX1 PEX2 PGAP3 PHF23 PHF8 PHGDH PHTF2 PICALM PIGL PIH1D1 PIK3R2 PIM2 PIP4P1 PIPOX PITX2 PKIB PKIG PKMYT1 PLEKHA3 PLEKHG3 PLIN2 PLPP1 PMEL PNISR PNMA1 PODXL POLL POLR1A POLR3D POLR3G POU2F1 POU4F1 POU5F1 PPFIBP1 PPIL3 PPP1R16B PPP1R2 PPP2R1A PPP2R1B PPP2R3A PPP2R3C PPP2R5C PRCP PRDM14 PREPL PRNP PRORP PRPF19 PRPF31 PRPF38A PRPF39 PRR11 PRSS8 PSEN2 PSENEN PSMA1 PSMB1 PSMB4 PSMB5 PSMC2 PSMD14 PSMD9 PSME3IP1 PTCD3 PTN PTPN1 PTPN2 PWP1 R3HDM1 RAB15 RAB17 RAB25 RAB38 RAB3GAP2 RAB5A RAB5B RABL3 RAD23A RAD54B RAI1 RANBP10 RANGAP1 RAP1A RARB RASA1 RASGRF2 RASL11B RBBP4 RBFOX2 RBM14 RBM22 RBM39 RBM4 RBM7 RBP1 RBPMS RESF1 REST RETREG3 RFX1 RGS10 RIC8B RIF1 RIPK1 RNF121 RNF2 RNF24 RNF25 RNF31 ROMO1 ROR1 RPL17 RPL21 RPL32 RPLP1 RPP25 RPRD1A RPS13 RPS18 RPS26 RPS27A RPS3A RRN3 RRS1 RSPRY1 RSRC2 RUMY2 RUNX1T1 RYR3 S100A11 SALL1 SALL2 SALL3 SARAF SART3 SASH1 SAT2 SAV1 SC5D SCAF1 SCAF4 SCG5 SCGB3A2 SCNM1 SCNN1A SDC4 SEC22B SEC22C SEC24A SECISBP2 SELENOP SEMA3C SEMA4F SENP2 SERINC3 SERP1 SERPINA1 SERPINH1 SET SF3B1 SF3B5 SFI1 SFRP1 SFRP2 SFT2D3 SGK1 SGK3 SGMS1 SHLD2 SIN3B SKA2 SKIL SLAIN2 SLC1A1 SLC30A7 SLC36A4 SLC39A9 SLC40A1 SLC44A1 SLC49A4 SLC7A11 SLC7A5 SLX1B SMAD3 SMDT1 SMG5 SMIM3 SMIM7 SNRNP70 SNRPA SNRPE SNRPN SNUPN SNX1 SON SORBS1 SOX2 SP2 SPAG9 SPARC SPART SPIRE2 SPRED1 SPRY1 SRSF4 SS18L2 SSBP2 SSBP3 ST3GAL2 STAT3 STC1 STK11IP STK36 STRN STXBP2 SUFU SUGP2 SULF1 SUMO1 SUPT4H1 SUPT7L TAF12 TAF4B TAL1 TALDO1 TARBP2 TBC1D10B TBCC TBK1 TBL1X TBL1XR1 TBP TCAF1 TCEAL8 TCEANC2 TCERG1 TCF20 TCF7L1 TCF7L2 TDRP TERF1 TFB2M TFPT THAP1 THAP8 THBS2 TIA1 TIAL1 TIAM1 TIMP4 TLCD1 TLE2 TLE3 TMED10 TMEM108 TMEM109 TMEM123 TMEM135 TMEM160 TMEM170A TMEM205 TMEM208 TMEM245 TMEM259 TMEM43 TMEM59 TMEM60 TMEM63A TMEM87A TMSB10 TMT1A TNC TNFRSF12A TNPO1 TNRC6A TOMM40L TOP2A TPX2 TRAF7 TRIM16 TRIM22 TRIM24 TRIP10 TRIP4 TRPC4AP TSC22D1 TSC22D2 TSPAN6 TTC31 TTF1 TTF2 TUBG1 TXNDC5 TXNRD1 TYW3 UBALD1 UBALD2 UBAP2 UBC UBE2D3 UBE2S UBE2T UBE2W UBP1 UBQLN4 UBR5 UFD1 UFM1 UIMC1 UNC5D UQCR10 URM1 USP10 USP16 USP3 USP44 USP7 UTP14A UXS1 VAPB VCAN VCPKMT VIM VIPAS39 VLDLR VOPP1 VPS35 VPS52 VRK2 VRK3 VRTN VWA5A WARS1 WBP11 WBP1L WDCP WDHD1 WDR20 WDR36 WDR6 WDR62 WDR77 WDR81 WDTC1 WEE1 WWC3 XAB2 YAP1 YJU2 ZC2HC1A ZCCHC3 ZCRB1 ZEB2 ZFAND6 ZFP36L1 ZFP42 ZIC1 ZIC2 ZIC3 ZIK1 ZNF112 ZNF174 ZNF185 ZNF202 ZNF217 ZNF226 ZNF281 ZNF286A ZNF300 ZNF331 ZNF398 ZNF473 ZNF516 ZNF521 ZNF551 ZNF664 ZNF684 ZNF701 ZNF770 ZNRF2 ZSCAN10 ZSCAN32
